Source: Rummagene, which extracts columns of genes from supplementary tables. Genes are given as human symbols even where the study used another organism, and not in the table's order.

Genes (5): CLIC1 C6orf47 PRB3 GPANK1 BAG6
Column: PRM2025-6982170.nxml-Table_1-Group

Paper: PMC12443517
